Paper: PMC6417988
Gene lists read by software from the paper's tables and supplementary files (Rummagene). Names were converted to human gene symbols, whatever the organism studied; row order is not kept.

Column: nihms-1503453.nxml--Gene
Caption: **Table 2**  Variants predicted with moderate impact identified in this study, which are in LD with known pharmacogenomics variantsr2C18orf56C1orf167missense variantupstream gene variantF5MED12LADH1CADD1CALU3 prime UTR variantSLC28A3ANKK1synonymous variantCES1CD3EAPIFNL4downstream gene variant5 prime UTR variant
Genes (11): IFNL4, ADH1C, POLR1G, ADD1, F5, ANKK1, C1orf167, MED12L, SLC28A3, CALU, CES1

Column: NIHMS1503453-supplement-5.xlsx-eQTL_variants-Gene
Caption: **Supplemental data 4**
Genes (27): RUSC1, ANKK1, SLC47A2, CYP2D6, COQ2, CYP2B6, GGCX, BRCA1, DRD2, ALOX5, GBA1, ATM, CYP2E1, TYMS, NT5C2, F5, XRCC1, C11orf65, ERCC1, ATIC, ADORA2A, VAMP8, SLC6A4, C1orf167, MTHFR, VDR, ENOSF1

Column: NIHMS1503453-supplement-5.xlsx-eQTL_variants-Gene_1
Caption: **Supplemental data 4**
Genes (31): CNNM2, SLC47A2, UGT1A7, POLR1G, C11orf65, UGT1A10, VAMP8, ADORA2A, CYP2E1, NT5C2, ATIC, BRCA1, UGT1A4, XRCC1, C1orf167, TYMS, FDPS, COQ2, CYP2B6, DRD2, VDR, NSRP1, ANKK1, PPP1R13L, SLC6A4, RND2, CYP2D6, ENOSF1, F5, ALOX5, UGT1A6

Column: NIHMS1503453-supplement-5.xlsx-All_regulatory_variants_in_LD-MyVariant_gene
Caption: **Supplemental data 4**
Genes (97): ARVCF, COQ2, CYP2E1, ALOX5, KCNH2, HTR2A, ASS1, ANKK1, PTGS1, VDR, ERCC1, COL18A1, SPC24, P2RY1, VAMP8, OPN1SW, RUSC1, ATM, XRCC1, CYP2C19, TYMS, ABCG2, BRCA1, BCR, SLC47A2, EPHX1, ITPA, EGF, ADH1C, LDLR, SLC28A3, ADRB1, C8orf34, ENOSF1, APOE, ATIC, NQO1, IPCEF1, SLC6A4, TPMT, DRD2, G6PD, NEDD4L, FKBP5, MED12L, FASTKD3, COMT, SCN5A, TANC1, ADRB2, SUCLA2, OPRM1, TMEM43, CYP2B6, CES1, P2RY13, GSTP1, CYP2D6, DDRGK1, PKLR, KDM1B, PROC, KCNJ11, RNF167, PTGS2, C1orf167, ADD1, ABCC4, GGCX, SLCO1B1, UMPS, NT5C2, CYP4F2, SEMA3C, CDCA3, SOD2, GBA1, MTHFR, CALU, EGFR, SLC19A1, DPYD, ACE, ADORA2A, PTGIS, C11orf65, TXNRD2, CRHR2, CETP, CYP3A4, RUNDC3B, HTR2C, NAT2, F5, CTCF, MTRR, ABCB1

Column: NIHMS1503453-supplement-2.xlsx-Combined_genomic_regions-name2
Caption: **Supplemental data 1**
Genes (158): TANC1, CYP2E1, MTHFR, FCGR3A, BCR, F5, SLC6A4, TP53, ADH1C, CHRNA3, ABL2, ACE, GP1BA, GBA1, ABCB1, CPS1, CYP2D6, TNF, ALK, DYNC2H1, PROS1, SLC22A1, CFTR, ALDH1A1, COL22A1, AHR, BRCA1, KCNJ11, C11orf65, KIF6, NT5C2, IFNL3, SERPINC1, ABL1, OPRM1, CYP1A2, LTC4S, G6PD, PROC, CYP2C19, EGF, BRAF, CES1, HTR2C, NEDD4L, NUDT15, MTRR, ASL, FKBP5, XPC, EPHX1, HLA-B, ADH1A, UGT1A4, ERBB2, TXNRD2, SOD2, LPA, NRAS, HMGCR, HTR1A, PRKCA, SEMA3C, HLA-C, NR1I2, EGFR, TMEM43, GNB3, CALU, CYP2C8, P2RY1, C8orf34, CCHCR1, SLCO1B1, GRIK4, KRAS, CYP2C9, HLA-DRB1, UGT2B15, ANKK1, CRHR2, CETP, VDR, CYP2A6, PTGIS, NAGS, VKORC1, TYMS, ASS1, CYP2J2, SLC19A1, KCNH2, CBR3, ADRB1, TPMT, HLA-DPB1, ITPA, ATIC, KCNIP4, KIT, GSTP1, FDPS, NAT1, HLA-A, HPRT1, BCHE, PTGS1, ADH1B, CACNA1S, GSTT1, IFNL4, COMT, XRCC1, SCN1A, CRHR1, POLG, P2RY12, MC4R, HLA-DQA1, CYB5R2, GGCX, ALOX5, ADD1, RYR1, PTGS2, HTR2A, UMPS, ERCC1, YEATS4, CYP2B6, CYP3A5, SCN5A, PTGFR, ADRB2, LDLR, CYB5R3, APOE, SULT1A1, ABCG2, COQ2, CYB5R1, NQO1, FLOT1, SLC47A2, GSTM1, HAS3, DPYD, CYP4F2, SLC28A3, CYP3A4, CYB5R4, ABCC4, ADORA2A, DRD2, TCF7L2, NAT2, OTC, UGT1A1

Column: NIHMS1503453-supplement-2.xlsx-VIP_genes-Unnamed_1
Caption: **Supplemental data 1**
Genes (63): DPYD, CYP4F2, F5, BRCA1, CYP2B6, NQO1, COMT, PTGS2, NRAS, ADRB1, ABCB1, CYP2C8, KCNJ11, KCNH2, ALOX5, SLCO1B1, BCR, G6PD, MTHFR, ADH1A, SULT1A1, NR1I2, P2RY1, ADH1C, NAT2, TPMT, VDR, BRAF, GSTP1, CYP2J2, KIT, HMGCR, P2RY12, CFTR, CYP2C19, ERBB2, ADRB2, SLC22A1, CYP3A4, TYMS, KRAS, CYP2D6, UGT1A1, RYR1, CYP2E1, PTGIS, GSTT1, ABL1, HLA-B, ACE, ALK, EGFR, DRD2, CYP3A5, ADH1B, CYP2C9, VKORC1, SLC19A1, ALDH1A1, CYP1A2, CYP2A6, SCN5A, AHR

Column: NIHMS1503453-supplement-2.xlsx-CPIC_pairs-Date_last_updated
Caption: **Supplemental data 1**
Genes (125): NT5C2, CYP2B6, UGT1A4, KCNIP4, CYB5R2, HMGCR, SEMA3C, CHRNA3, VDR, CYP3A4, HPRT1, CYP2D6, ABCB1, CYB5R1, GRIK4, ATIC, NUDT15, FKBP5, CYP2C19, HTR1A, ADD1, TPMT, HLA-DQA1, C11orf65, BCHE, TCF7L2, CACNA1S, GP1BA, GNB3, UGT2B15, CBR3, MTHFR, XPC, COL22A1, CYP3A5, EPHX1, POLG, ACE, ASL, XRCC1, UGT1A1, FCGR3A, HTR2A, ABCC4, CFTR, EGF, CRHR2, CYP4F2, ADORA2A, CCHCR1, OTC, TXNRD2, GSTM1, HLA-A, SERPINC1, YEATS4, HLA-B, UMPS, PROC, NAGS, NAT1, CPS1, TYMS, LDLR, HLA-DPB1, NEDD4L, HLA-DRB1, SOD2, GSTP1, C8orf34, ABL2, LTC4S, SLCO1B1, TANC1, PTGFR, SLC28A3, ANKK1, VKORC1, CES1, PTGS1, ABCG2, SLC47A2, APOE, MC4R, ERCC1, HTR2C, COMT, COQ2, DPYD, FLOT1, OPRM1, CYB5R3, ASS1, GBA1, NAT2, DYNC2H1, FDPS, TMEM43, CETP, PROS1, NQO1, SLC6A4, GGCX, CALU, F5, HAS3, HLA-C, RYR1, ITPA, CYB5R4, CYP2C8, PRKCA, G6PD, MTRR, LPA, IFNL3, KIF6, SCN1A, CRHR1, DRD2, ADRB2, TP53, IFNL4, CYP2C9, TNF

Column: NIHMS1503453-supplement-4.xlsx-LD_combined-MyVariant_gene
Caption: **Supplemental data 3**
Genes (177): HTR1A, SEMA3C, EPHX1, CDCA3, NQO1, CYP2C8, PROC, SLC19A1, CETP, KDM1B, MROH2A, LDLR, GSTP1, PINLYP, NHLRC1, OPN1SW, EGF, CHRNB4, IFNL4, NCR3LG1, ASS1, ADORA2A, DPYD, ETFRF1, F5, FASTKD3, COL18A1, NSRP1, IFNL3, TYMS, TMEM63A, P2RY12, MTRR, ADRB1, CYP3A5, PRSS53, GGCX, SLC28A3, GSTT1, BCR, P2RY1, ABCB1, HMGCR, CTCF, NR1I2, CYP1A2, KIF6, NUDT15, C1orf167, C11orf65, NAT2, GNB3, COL22A1, CPS1, ZNF646, SULT1A1, UGT2B15, AHR, CHRNA5, XRCC1, KCNIP4, APOE, CYP2E1, GBA1, MED12L, SLC25A11, PROS1, EGFR, ABCC4, ENOSF1, XPC, G6PD, MED4, ENTREP3, CYP2D6, PPP1R13L, SLCO1B1, TPMT, CNNM2, MTHFR, VDR, TP53, CYP2C19, CALU, ATIC, SLC22A1, CES1, CLCN6, CYP2C9, PTGFR, ABCG2, CSDE1, RUNDC3B, TMEM43, RNF167, SLC6A4, C8orf34, CYP4F2, KRAS, CRHR2, TCF7L2, TANC1, E2F1, MGAT4B, POLR1G, TOMM40, CBR3, COQ2, APOC1, LSM3, NT5C2, LPA, ADH1C, KCNJ11, P2RY13, HDAC7, SOD2, TXNRD2, SLC47A2, HTR2A, ERCC1, GSK3B, RUSC1, ARVCF, ZNF575, DRD2, BRCA1, SLC75A1, CYP2J2, SCN1A, SCN5A, KALRN, ACE, SPC24, CYB5R3, PTGIS, CYP2A6, UGT1A3, IPCEF1, ADRB2, ITPA, ADH1A, CYP2B6, HTR2C, LTC4S, KCNH2, COMT, BCHE, GRIK4, IKBKG, UGT1A10, PTGS2, CHRNA3, ALDH1A1, ALOX5, ADD1, MAT2A, DDRGK1, NAT1, SUCLA2, VAMP8, ATM, UMPS, UGT1A6, UGT1A4, ADH1B, OPRM1, CYP3A4, FKBP5, FDPS, ANKK1, USP5, NEDD4L, PTGS1, PKLR, MC4R, PRKCA

Column: NIHMS1503453-supplement-4.xlsx-LD_combined-PharmGKBVariant_gene
Caption: **Supplemental data 3**
Genes (141): PRKCA, ADH1A, COQ2, KRAS, IFNL4, VKORC1, CYB5R3, MROH2A, CRHR2, PTGFR, C1orf167, GRIK4, C8orf34, BRCA1, APOE, CYP3A4, ADD1, CHRNA3, SCN1A, LTC4S, ATIC, SEMA3C, CYP4F2, TCF7L2, COMT, CHRNA5, TP53, NR1I2, MED12L, FKBP5, ACE, PRSS53, GGCX, AHR, NEDD4L, KCNH2, NAT1, ALOX5, PROS1, PTGS2, POLR1G, ADH1B, IPCEF1, CYP2D6, MC4R, BCHE, SULT1A1, HTR1A, XPC, UMPS, C11orf65, CYP3A5, ABCC4, MTHFR, GNB3, GSTT1, COL18A1, DPYD, CYP2B6, NAT2, PTGIS, CBR3, CYP2J2, CYP1A2, UGT2B15, CYP2E1, SLC19A1, APOC1, CLCN6, ADRB2, CTCF, EGF, GSTP1, UGT1A6, ERCC1, SLC28A3, NT5C2, SCN5A, EPHX1, FDPS, G6PD, MTRR, BCR, TPMT, KCNJ11, ITPA, GP1BA, VAMP8, UGT1A1, ASS1, ADORA2A, CNNM2, KCNIP4, COL22A1, TXNRD2, SOD2, UGT1A4, HTR2A, CPS1, CYP2C8, P2RY1, UGT1A3, SLC47A2, SLCO1B1, PTGS1, CSDE1, XRCC1, KIF6, ABCG2, PROC, NUDT15, UGT1A10, ARVCF, HMGCR, SLC22A1, LDLR, CYP2C9, CALU, DRD2, P2RY12, HTR2C, OPRM1, F5, ANKK1, EGFR, VDR, LPA, TANC1, ABCB1, NQO1, CES1, ADRB1, ALDH1A1, IFNL3, ADH1C, CDCA3, CYP2A6, SLC6A4, CETP, CYP2C19, TYMS
